Source: Rummagene, which extracts columns of genes from supplementary tables. Genes are given as human symbols even where the study used another organism, and not in the table's order.

Genes (6): CD163, CD9, FCGR1A, PECAM1, PTPRC, TIMD4
Column: mmc3.docx-0-Marker

Paper: PMC12363599
